Source: Rummagene, which extracts columns of genes from supplementary tables. Genes are given as human symbols even where the study used another organism, and not in the table's order.

Genes (6): TLR2 TLR6 CCL2 TLR1 TLR9 IL6
Column: pathogens-12-00600.nxml--Gene
Caption: of 200 nM. The primers of the TLRs and proinflammatory mediators were listed in **Table 1**  The sequences of primers used in the real-time quantitative PCRTLR1TLR2TLR6TLR9IL-6TNF-αMCP-1GADPH

Paper: PMC10141694
